Paper: PMC3161999
Source: Rummagene, which extracts columns of genes from supplementary tables. Genes are given as human symbols even where the study used another organism, and not in the table's order.

Column: pone.0023802.s002.xlsx-Sheet1-Unnamed_4
Caption: correlation value (r<−0.4) between mRNA and microRNA expression. As summarized in Figure 2 and **Table S2**  Selected mRNA:microRNA pairs of the MAPK signaling pathway based on the enrichment analysis. (XLSX)  Click here for additional data file
Genes (23): MKNK1, NFKB1, MAP3K14, TGFBR1, ETS1, MEF2D, MAP2K3, RPS6KA1, PAK2, MAP3K5, MKNK2, SHC1, PAK4, TGFB3, PAK1, PTK2, NRG1, FOS, MYC, PPARG, ATF2, MAP2K2, TAB2
